Paper: PMC8561397
Source: Rummagene, which extracts columns of genes from supplementary tables. Genes are given as human symbols even where the study used another organism, and not in the table's order.

Column: mbio.02756-21-st001.docx-0-Gene
Genes (11): IL6, OAS1, OAS3, GAPDH, IFNL1, MX1, IFNB1, IFIT1, ACE2, ISG15, TNF
